Paper: PMC8215788
Source: Rummagene, which extracts columns of genes from supplementary tables. Genes are given as human symbols even where the study used another organism, and not in the table's order.

Column: 41065_2021_Article_183.nxml--Gene
Caption: a prognosis-associated gene was not identified in the primary group. Multivariate analysis revealed that **1**  Prognostic genes in patients with metastatic melanoma identified using a multivariate Cox modelPTGS1MYOFRTP4ELL2TUBB4ATTYH2S100BGPR143CDK2SLC45A2BCL2A1PAFAH1B3MIA
Genes (13): S100B, PAFAH1B3, GPR143, BCL2A1, CDK2, TTYH2, TUBB4A, ELL2, SLC45A2, RTP4, PTGS1, MIA, MYOF
